Source: Rummagene, which extracts columns of genes from supplementary tables. Genes are given as human symbols even where the study used another organism, and not in the table's order.

Genes (1566): DRC9, GNB1, MAP1LC3B2, GSTO1, ARPC5, VDAC1, HBG2, STX12, PSMD14, UNC45A, GRXCR2, PPP1R10, C3, DNAH14, PTPRB, ANXA1, RAG1, AGPAT5, HSPE1, PEBP4, OPHN1, RECQL, GOLGA3, SH3BGRL3, DNAJC9, CCT3, STUB1, PLEKHH1, DAPP1, RWDD2B, CDH17, CDCA4, BZW1, SLC25A24, SLC1A5, HARS1, PLSCR1, AKR1B10, IGLL5, GLRB, SIN3A, SEPTIN7, ERP29, MEN1, ITGB1, ITGA3, SERPIND1, GOLGA1, EEF1G, MASP2, ATP1A1, UQCRC1, RBP2, ACTR3B, CREG1, ZZEF1, NSF, MATR3, ITSN2, SERPINH1, BSG, CCNQ, DBNL, TXN, HNRNPA2B1, CTSS, APOF, AFG3L2, USP17L2, GPRIN1, HSD3B7, SERPINC1, RAB1B, PSMD11, CUL3, DSG1, CAT, CMPK1, PAWR, SOCS1, PLXNA1, ACSL3, UGDH, NOP56, SCAMP2, CST6, ZNF671, SRP9, EOMES, GRAP2, LOC391322, RAPSN, BPIFA1, NAGLU, EIF3D, SUSD2, CLCN3, RPS9, DYNC1I2, DRG1, HBS1L, FERMT3, RPN1, RPLP0, GNAS, COL6A1, RPS2, TPI1, COPS4, DNAH17, EFTUD2, MTDH, TMEM225B, ARF5, FAM167A, HNRNPL, HBB, DCD, WDR4, MSMO1, RSU1, NUP210, AKAP8, GLE1, IER3, RAC2, TTF1, SFXN4, CYP2F1, U2AF1L4, ATP1B3, FGB, FAM241B, SSB, STRBP, ROPN1, SCN2A, HNRNPD, GNB2, PDHB, ARG1, IHH, SFXN3, RARG, CA2, NOP58, MPP3, C11orf24, HLA-B, NUCLEOLIN, APOA4, EIF2D, BLVRB, CNKSR3, PSMB5, QRICH2, RPS3, STH, CUTC, NNT, REEP5, SARNP, RPL18, RPIA, MAOA, HAL, AIFM1, CALM1, STK39, TMX1, KRTDAP, DIP2C, TMEM63C, PSMA1, CD44, CDC37, SPO11, AKT2, PTGDS, SOD1, DHCR7, C4B_2, TIMP1, ARHGAP12, KLK5, SLC27A3, MOB1B, SNX13, CAPRIN1, VTN, LDOC1, SMC3, DOK7, SF3B3, DRC4, CDH19, UBE2L3, PGAP1, RPL13A, LIMA1, TALDO1, DECR1, RAB3D, API5, B2M, NOTCH3, LLPH, CNOT6L, ASPRV1, NCOA2, HINT3, CLEC12B, YWHAE, CFL1, PCSK9, GXYLT2, DDX3X, LECT2, BIN2, CLIC1, GOT1, FOLH1, CEP290, SLC16A7, ACSL5, HNRNPU, GAPDH, SCGB1A1, KCP, LAMB1, GGH, PHLDB1, IGFBP5, GTF2I, XRN1, DTYMK, TPR, HMGCS2, RBP4, NME9, ABCB1, SYNGR2, PRMT8, RPL9, ANGPTL3, DHX30, KATNB1, SNRPD3, RPL21, IGLL1, TMOD3, SEMG2, PPIC, GM2A, PRDX5, PARK7, MRPL48, FLNA, COMMD9, DNAH8, LGALS3BP, LRPPRC, HIVEP3, NT5E, LUC7L2, CDH1, TUBA1B, SEMA4B, ILK, TAF9, SERPINB12, ACO2, HKDC1, HBD, PDC, NECTIN2, ITIH3, ZBTB16, SMCHD1, SEC61A1, PPBP, SURF6, CUTA, RASL12, PCCA, PRP4K, CYCS, TMED7, PRDX2, ABCD1, ZNF451, AMY1C, PLEC, NDUFA9, TNRC6A, PPL, HNRNPC, RNASE7, MYBBP1A, CD3E, APOA2, PADI6, LASP1, NME2, JUP, SERPINA12, PEX3, CPA4, FN1, CCSAP, NEUROD1, HYI, YKT6, IL36G, PGLS, TKT, DMKN, DPCD, LCN2, NOP2, RANGAP1, PRSS50, AKR1C3, FAAP24, ART3, SCARB2, AP2A1, PDIA2, PDLIM5, MMRN2, UBE2E1, KDELR1, CAMP, MRO, SLC25A1, RPL14, ADAR, RAB3IP, SOD2, OR2T6, GSTM3, RPL5, CYB5R3, RRP1, CTSD, AK1, APEX1, EPRS1, BEST2, CRISP3, MYCBP2, WDR7, NMT1, H2AX, MPDZ, GSN, ENO1, LMNB1, NAT10, HADHB, CDSN, SLC66A3, HUWE1, PBX2, NAPA, GMPS, CAPN2, APRT, GP9, PRKDC, SF3B5, GPAT4, HTATIP2, RBM39, CDKN2AIP, FABP5, TCHP, PCMT1, ST6GALNAC4, APOC3, NSMCE1, ILF2, YIPF2, HECTD2, SLC25A11, FRG1, TMED2, STOM, MKI67, CSK, TUBA4A, FGD6, RNASE4, ACAT1, STMN1, MRTFA, RPS12, SLC2A2, ARL4C, COPA, SLC25A5, HSPG2, SCN1B, MGAM, UBE2V1, APOE, ADNP, DHRS9, STK10, PGK1, PPARD, PKP1, SEPTIN9, PIP4K2A, HLA-C, XRCC5, USO1, COPS8, HDAC2, CCT2, SCAF11, PHIP, RAB7A, NUDCD2, LRRC59, CAP1, PVALB, PGM2, CNBP, SNCA, CS, SERAC1, AFF1, CLIP4, TRAPPC8, SMARCA4, APIP, CRYBG2, HSD17B4, PPP1R36, MAT2B, PHB1, SRPRB, MRPL15, PSMB4, SECTM1, RACK1, AKR7A3, METRNL, FAM222B, PRMT1, GYPC, DPT, DNAH7, RPRD2, CAV2, OR8S1, DSC3, AMBP, PRR20A, LIPA, THADA, CABP7, RPL27A, CCT7, EEF1D, CD99, TGM4, PSMC6, S100A7, SLC35B3, MLIP, IQGAP1, ETHE1, RMND1, ARHGDIA, HCFC1, RPL6, KDSR, RPLP1, PSMD12, GLIPR1L1, UBE2N, CPS1, EIF4A1, GLIS3, NTS, RFTN1, MRPL20, OR2T3, PPIH, GLTP, RBM28, ARID1A, FYTTD1, RTL9, BECN1, LAMP1, SCAMP3, TYMP, CFH, GALE, LAMA3, DICER1, RCC1, TLN1, FABP1, RPS5, CREM, DMC1, MTCH2, TAP1, CALML5, HDAC1, CSE1L, SDHA, A2M, APOM, HNRNPDL, STX7, YWHAQ, ANXA9, RAB2A, SP5, BEND7, GPI, HECW1, C8G, COPB2, CAPZA2, NAA35, HNRNPR, KPLCE, BTF3, RAN, MTPN, NDUFS2, ATP5F1C, ING1, ILF3, TMEM217, PPP1R2, CCDC18, NKIRAS2, XRCC6, PSMA7, ZFP64, TPK1, PSME4, EMC3, RPL8, BIRC6, NUPR1, OR56A4, SAR1A, FGG, PTK2B, XBP1, CDPF1, EEF1A1, PSTK, MYOF, ARCN1, ELANE, PRPF3, ATP6V1D, LCN1, MTREX, PSMD13, PELO, RPS25, PIN4, WASL, GALNT3, H2BC1, LSS, RHOA, HSP90B1, TARS1, RAP1B, GLIPR2, IMPA1, TOMM40, KPNA4, MAN1A2, ALDH3A2, PNP, FATE1, RPL3, SCCPDH, RAB25, ITIH2, RAB35, NUMA1, MLEC, ACBD5, PRKCQ, PPP2R1A, AGRN, JPT1, HADHA, PSMB2, PRPSAP1, CAPZB, CPSF1, FZD9, GALNT1, SH3RF2, RPL39, JMJD1C, IMPA2, ZNF714, MYL12A, HNRNPM, NSD1, YLPM1, ENKUR, HSP90AA1, HPCA, TMEM240, GMFG, SRP14, SPTBN1, GSDMB, STOML2, IGSF10, SLC3A2, S100A8, TPM4, PDLIM1, RTKN2, TDRD9, NCCRP1, ACOT6, CLEC3B, STX3, UBA1, PARP1, RHEB, RTCB, DIAPH2, LGALS7, DNAH12, GPX1, HSPA5, MIF, DRC7, DDX6, MPRIP, ERMARD, MYH14, RAD50, PHB2, DUSP14, HSPA1L, MFSD2B, BPIFB4, CST9L, PCNA, MAT2A, RRS1, ADORA2B, PSMC3, PPWD1, MACROH2A1, RDH14, RBPJ, TPD52L2, RABIF, RPL7, HAUS5, APLP1, ENPP7, OR7E24, LNPK, VPS33A, DPH5, ANKRD44, FKBP1A, DCAF5, RAB10, MRPL13, NBEAL1, RPSA, BLMH, GPHN, C4A, ABCD3, UBC, CHD4, EXOSC8, RPL10, THOC7, FAM177A1, ACYP1, CT45A5, UQCRC2, PRSS1, TGM1, C10orf88, PTCH1, RPL11, HPX, TM2D2, CCT6A, DHRS7, GLG1, WDFY3, TMEM87B, SAP18, HIGD1A, CABP5, CSTF2, MED24, AGR2, TUT7, VCL, CLPTM1L, FARSA, IFT22, KRT4, F2, NKAP, GART, AK2, DUSP8, SRPRA, ACAA1, CYC1, TRIM25, PIGS, RAB6B, APOC4, HSD17B10, HELLS, GID8, CD164, P4HA2, BST2, DCAF16, GOLGA4, RRP1B, MRPL22, AFP, SIPA1, B4GALNT1, CCT8, MTCH1, S100A14, PDLIM7, POF1B, KCNQ2, ADAM9, IGFBP3, RAP2B, BDH1, SBF2, HOXB4, CDK9, ASAH1, ANO1, QDPR, C9, SCN5A, ANG, AKR1C1, ALPP, RPS13, RHOXF1, MGAT4C, VDAC3, TADA3, EWSR1, PSMB6, PRSS2, TRAPPC12, FLG, HBA2, COX7A2L, NNMT, EGFLAM, TNFSF13, UFSP1, GNAO1, MRPL21, CFAP57, MED8, NAXE, PNN, BCAP31, CASZ1, CCDC6, ZNF35, NUDT3, PPP1CB, RAB8B, ALMS1, CD46, RRAS, EZR, ZNF18, EEF1A2, DNM1, JOSD1, TMEM43, FAM185A, APOL1, EIF3I, STX6, PCLO, PSMA4, RPS15A, RAB27B, SATL1, TFPT, SCGB1D2, MTX1, ARHGEF6, PEPD, PSMB3, LMAN2, DUSP6, TMEM160, CACNA1G, SUMF2, PSEN1, TARBP2, PHF14, FDXR, FLOT1, CA1, SERBP1, FER1L5, LEP, VAMP1, CAVIN3, FGA, CDHR3, NCEH1, CDC73, CALR, H1-5, BBS10, KRT8, NAMPT, RAB5C, EIF5B, ANKIB1, P4HA1, ENOX1, SPATS2L, GNAI2, TENM3, OGFR, CTHRC1, ARPC3, SLC25A13, H2AZ2, TNNC2, ANPEP, ARVCF, BID, NPLOC4, TCP10L, FABP3, APOL2, DNAH5, REG3A, MT-CO1, HSD17B2, CRYZ, AHCY, TMEM225, ATP6V1G3, S100P, SPP2, MACF1, ZMYND19, RAB3C, SAR1B, ASPH, PABPC1, HP1BP3, OR2L13, PDIA4, RAB11A, RIN2, TXNL1, DNM2, BEAN1, HSPD1, FDX2, SERPINF1, SPDL1, STX4, SH3BP4, MAP2K5, GSE1, CEBPG, SYNE1, ATP2A2, APCS, TXNRD1, DDHD1, THBS4, MFGE8, RAB8A, L1TD1, MGP, COPG2, CSRP1, FDPS, ITPRIP, GPR179, HLA-DMA, KPRP, LAMC3, MDH2, SCPEP1, TARDBP, BAIAP2L1, POR, MUCL1, VDAC2, ZMYND8, PGAP2, HSPA8, PKLR, PPIA, CTTN, TAPBP, RAB5B, EEF1B2, PDCD6, H4C2, DDX24, TRAP1, C1QB, GPD2, TLE5, PSMA3, AZGP1, ARF6, PHYH, RPL4, EIF5A2, BNIP3L, FABP4, SLC25A6, CTSH, ZNF438, GNAI3, AHCTF1, CD69, EPHX1, PMVK, FUS, ITPR1, UBOX5, RPL13, AHNAK, KNTC1, DZIP3, ZG16, RNF20, PPP1CA, CP, ARC, HNRNPA1, TIMM23, SFXN2, CD70, NEK9, UMPS, TMC2, DIDO1, RPL28, BCAS1, NSDHL, HSD17B12, IL18, ACTG1, LGALSL, APOB, SCGN, FAM89A, ITIH1, ANKRD17, SEPTIN11, A4GNT, RPL34, MRE11, ATP5F1A, HLA-G, ODAD1, RPS3A, GLI2, RPL12, DDOST, OPA1, POLR1E, PDCD10, CAPNS1, BPTF, THYN1, SAA2, GPC4, ERLIN2, TOP2A, DMAP1, CYB5B, SLC12A7, SPECC1L, VCP, USP44, ANXA2, TBC1D9B, PBRM1, TCP1, RBM15B, TTC39B, MYH9, PFN1, HEATR1, NPM1, ATP8A1, DUSP3, APOD, ALDOA, TMEM14B, ISG20, CWC15, UBQLN1, APOA1, CTSV, RABGEF1, SAA1, GKN1, PAFAH1B2, PIP, LDHA, RNF40, CPSF6, MTARC2, DMBT1, PSMB8, KRT81, THBS1, CCT4, LGALS3, BPGM, BORCS7, CAPZA1, TUFM, KIRREL3, CDK5RAP2, RAF1, SMARCAD1, CAVIN1, RTKN, URB1, PSMA6, SNRNP70, ECPAS, HHIPL2, TMEM80, RAB3GAP1, S100A6, SPIB, PXMP4, PFDN4, ATAD1, IFI16, MYL9, SERPINB4, THOC5, CHAF1A, SNRNP200, SF3B1, AGR3, RPS8, FDCSP, NUTM2G, PLEKHG5, RUVBL2, CKAP5, GPR139, FRYL, WASHC4, PPIB, LCN9, PRPF6, GPSM1, MZB1, PSMD1, DSP, ZC3H11A, KIAA1328, CCT5, CAV1, DDX5, ADCY5, LMNB2, DLX1, MIGA2, IGF2BP3, HNRNPA3, S100A11, MMRN1, PF4V1, MB, PEBP1, CACNA2D3, MPHOSPH9, FABP6, KRT77, TFRC, ABCF2, ABCA13, DCTD, AFAP1, TES, ACSL1, GGCT, FNBP1L, CRP, NYAP1, EEF2, PLPPR4, TUSC3, OR10A6, NAV1, CLASP1, HOATZ, SLC5A1, DRAXIN, PRDX6, FLNC, PYGB, RNF220, DYNLL1, DDX46, BOD1, UTP14A, CHMP6, ESPL1, MYDGF, TAGLN, CALML6, TCERG1, ATP6V0C, DNAJA2, MYT1, SURF4, ANP32A, HSPA9, BCL9L, INA, ATP6V1B1, IGSF8, CCL18, TXNDC12, BORCS5, DSC1, HSD3B1, G3BP2, CAPS, TMEM203, SSR1, SEC23IP, ATP5PD, MRRF, BAK1, SAA2-SAA4, SSR4, FUT5, RAB4B, AGO1, TSEN15, COL6A3, TAGLN2, ANXA6, CFHR2, FGF21, TOP1, TIMP2, RALB, ZNF846, PSMC1, ZNF197, MCM6, ZFPL1, NME3, IVL, URB2, TDRD7, BANF1, GLT8D1, PAFAH1B3, KLHL7, SYT14, OAZ2, PSMB1, SEC22B, PTBP1, GGT5, RALA, CENPE, ACTN4, PDE1C, ACP3, FOXO1, SMAD4, IDE, TCF21, CTNNB1, YWHAG, HIVEP1, GULP1, ENO2, FUBP1, RHOC, ERCC3, WDR81, GDI2, CDK12, FLOT2, CLU, IDH1, FLG2, GNA12, HERC1, SERPINA3, TXNDC17, GNL3, NCAPD2, CITED2, ANK2, DDX21, DRAP1, SYPL1, ZBTB24, SERPINA7, TMEM109, GJB7, CD207, GTF2H1, DOCK6, PKM, TPM1, INSC, APMAP, APC, ANKRD31, GAPDHS, FGF5, GPNMB, COPB1, RARRES2, ORC6, ROCK2, IGSF3, SFN, SSBP3, CDC25A, SMARCC2, C5, SCARB1, FILIP1L, SLC25A3, PTPN3, RPL7A, SERPINB3, CKAP4, RPS15, ABCE1, APOC1, PNMA3, B9D1, PSD4, ITIH4, C1QC, EMD, TOMM70, TOX4, HIP1R, SOD3, FBL, CASP14, HINT1, PCBP1, CLIC4, ACIN1, NDUFS1, MBOAT7, RALYL, PON2, MAN1A1, ALDH1A2, S100A9, BNIP1, SQOR, EHD2, RPS24, PTGR1, DARS1, EHD1, MYO1B, TST, CNN3, STIP1, LUC7L3, RPL23, MUC5B, SFXN1, MAST2, IMMT, RWDD3, CCDC191, METAP1, VAV2, SCML1, PSMB10, IBTK, DDTL, NLRP1, TMEM120A, TM7SF2, RAP1A, GDA, PLS3, DDX18, KIFC1, RALY, C2orf72, HTATSF1, SERPINB5, ACLY, DLD, ABHD14B, SASS6, MANF, MVP, RRBP1, TNXB, PSMA5, TENT5C, RNASEH2C, CLTC, EFCAB5, RPL15, CPT1A, FAM3C, VAPA, INTS7, CLEC17A, MSRA, RPS19, HNRNPK, GSTP1, TXLNA, MAPRE1, DMD, ME1, TAB2, HNRNPUL1, ARPC4, POLR1C, MSN, TOP2B, MYL6, ARPC2, PC, CNN2, ERGIC1, SMC1A, DPH6, APOC2, TMPO, YWHAH, RPS7, DDX55, EIF2S1, CDC42, TBL2, DSTN, SET, PA2G4, THRAP3, KIFAP3, IL37, CST3, FAM50A, SLC12A6, UBQLN4, ABCA8, PGD, PDIA3, SLC6A8, P4HB, TSLIG3A, SH3BGRL2, HSP90AB1, SPANXA2, SCARA3, PLXNB2, RHOT2, RPS6, NDUFB7, DHX15, TMIGD2, CAVIN2, COL18A1, AGPS, CCNB3, EIF2S3, PHC1, NEBL, GLRX, NEXN, CALML3, MBNL1, PROCR, SH3BGRL, KIAA0930, SCAMP1, FUBP3, RAB14, PREX1, TAP2, PMM2, ATP5F1B, ARMCX3, TXNDC8, UPK2, H2BC18, MSH6, CRNN, STEAP3, DMP1, CFD, GPX3, SFTPB, GDAP1, RPL31, BUD31, ACE2, SYCP3, CDHR2, YWHAZ, CAPN1, NUDT14, FLNB, ARF4, VCAN, HSPB1, G6PD, COTL1, ITPR3, KLK10, SBSN, LIN28B, PREB, CADPS, EIF2AK2, FERMT2, CCDC30, GSPT2, CTSA, TPT1, NOL12, ECM1, CSTB, RPL30, HP, SUMO2, LRTOMT, GSDMA, MGST1, RPL19, DNM1L, AADAC, SERPINA1, CELSR1, LYZ, POLR1A, TRAF7, LZIC, TWF1, TLL1, PGAM1, UNC80, GTF2H4, CLPP, TUBB, NPEPPS, UCHL1, A2ML1, IMPG1, LETM1, PIK3C2A, KNSTRN, GTF3C4, TREX2, L1CAM, PRR19, TMEM126B, PTGES3, RNPS1, PRPF8, ARFGEF1, CSTA, POLR2F, HECTD4, EIF3B, SNRPD2, TMED10, TTR, SPTAN1, KIF20B, ANLN, RESP18, DDRGK1, MYH10, S100A4, NACC1, KRT2, HSPA2, MYO7B, WBP11, ADCY1, SF1, LMNA, NUP50, VPS29, UPF1, TGM3, ARHGDIB, MAFF, MARCKS, PLD1, NUCB1, MCM9, GTPBP8, ARF1, PSMC2, SFPQ, ALOX12B, RGS10, CCDC152, OCIAD1, ALB, PSMA2, EIF6, CCL5, GOLGA6L2, LIPT2, OR6C75, MRPS28, USP7, NKX2-1, PEX16, FAM3A, RBMX, ANGPTL8, CBR1
Column: pone.0115862.s009.xls-Table_S2-1-Unnamed_1
Caption: 1,186 proteins from two repeated runs of gel-filter, optimized-DS and 12%glycine SDS-PAGE methods, respectively (**S2 Table**)  Protein accession number, corresponding total peptide hits and spectral counts resulting from LC-MS/MS analysis for different approaches treated serum sample.(XLS)  Click here for additional data file

Genes (1011): NNMT, ANKRD30B, MBL2, CYB5R3, SLC25A6, CCDC27, ANGPTL3, SLC1A5, TPM4, TXNRD1, CNTNAP3, ACP3, MMD2, SAA2, PROS1, CDIPT, RARRES2, ASH1L, CACNA1E, BOD1, NEB, CDC42, SLC2A7, PSMA7, LMAN1, PKM, IGFBP5, ILK, PC, PUS10, DNAJC6, SERPINA10, ADGRG3, TALDO1, PCNA, SOD1, ENPP2, SPTBN1, GPX3, G0S2, PF4, HSD17B12, TUT7, ANPEP, SLC25A5, LGALS3BP, TMEM160, UBC, RAB3C, RHOC, GC, ATXN2, ARG1, MYOF, ABCA6, DYNC1H1, PPARD, RAP1B, EIF3I, EFHD2, ADAR, PDE1C, HNRNPA1, UBE2F, RPS15A, ZFAND4, TLN1, FAHD1, FANCI, ANLN, GP1BB, BARX1, HMGB1, TOR1AIP1, SPCS1, SERPINB3, RPL21, LMNA, CD5, C8G, MPO, CRYBG3, VAPA, EVC, SYCP3, HSDL2, FUS, MAOA, DIPK1A, CYP51A1, ADAM15, LCLAT1, UBE2V1, KRT4, LOC100996598, ATAD2, SIMC1, DSP, F12, SNCA, COL14A1, PLEKHG1, ATP5F1C, RBM46, MAST3, RAC2, CLEC3B, AHCY, LCE2C, ANKRD7, SLC26A1, MPP3, XTBD1, VSX1, C4B, MMRN1, KPLCE, PRDX2, KIF2A, AHSG, ACAD8, SLC7A5, RANBP6, SEMG1, GABRR2, MSN, GCN1, UBE2C, TUBB4B, PCCB, BTRC, SPACA4, IGF2, EEF1A2, CASP8AP2, HTR3D, AGO1, SPTLC1, TNXB, HMCN1, UBE2D2, NRGN, OR2A12, WDR36, PRPSAP1, FGF21, A1BG, ZNF35, ENO2, PHB1, NCLN, APOA1, CLPP, FGF7, MAP3K14, COL15A1, RNASE4, RALGAPA1, IGLL5, PSMB3, NHS, NME1, MRPL21, TRAPPC12, CTSD, MYH9, CFI, TACC2, LAMP1, EML5, SLC12A7, H1-4, CIB4, S100A8, PSMB1, C5, CALML5, NR3C1, THAP9, ZNF473, STUM, FGF17, RGS7BP, IGFBP2, CFAP57, HYDIN, SH2D3C, APOL1, LGALS3, LIX1, MB, CLPTM1L, MYDGF, TMEM126B, GOLGA3, H2AZ2, CPNE8, NLGN4X, KIAA0753, MROH2B, ITIH4, ALMS1, S100P, PPP1R1A, ASPRV1, IGFBP6, CD99, KANK2, ATP2A2, TRMT13, CREB3L4, CCL18, PLEK, GDAP1L1, TPD52L2, PLAC1, ITGB3, TNRC6C, MANF, NCCRP1, KISS1, TMEM203, WASHC4, TNPO2, RWDD3, MAOB, SAMM50, RPN1, PKP1, TUBA1B, CFD, DCD, CD40LG, LECT2, SRSF7, CFAP77, POF1B, MKRN1, PRKDC, ANKRD17, PIP, EIF4A1, CCT7, C8A, CORO1B, CPT2, STARD6, FKBP2, SLC6A11, APOC2, SEL1L, TF, GRIK5, GEMIN8, S100A7, TNNI3, RNF32, LZTS3, PSMB8, PLP2, ALDOA, KCNT1, ADAMDEC1, TRPV2, H2AX, SRI, C1QB, PPCS, GFPT2, OR12D3, RUFY4, ARF4, FAM3A, GGCT, MLF2, SQSTM1, APOA5, SOD3, STAT2, ALDH3A2, CAP1, CFHR2, ZC3H11A, RPL13A, CPA4, ALG13, BLMH, PCLO, C9, ABCC2, RPS3, SERINC2, TMX3, GSDMA, ELOB, PF4V1, SCGB1D2, ITPR3, PEBP4, APOC3, LASP1, EFNB2, SERPINA3, ENDOD1, EFCAB12, DMKN, MRRF, GSN, ERAP2, PPIA, RPL27A, TMEM214, PPBP, GAB2, EEF2, RPL3, PSMB6, NID1, SLC25A37, CASP14, GMFG, COL18A1, IKBIP, TRAPPC1, ITIH2, ABCD3, RPL26L1, SAA1, PISD, INHBC, VASN, BSG, KCTD21, ASL, RBBP9, POLR1D, RSU1, MMP14, AKR1B10, STRAP, UGT1A6, CFH, KRT77, NGDN, B9D1, EYA3, CP, ADCY10, LYPLA1, RPL6, BTG1, SACM1L, CKAP4, EPCIP, GSTO1, HSPD1, CST4, HSPA8, ZNF395, TIMP1, HSPB1, TENM3, ATP5F1A, EPC1, TNNC2, SRGN, TSHZ2, PRAMEF7, RNASE2, FAM227A, SPTBN4, CD59, PGAM1, AP5B1, MRPL13, CSRP1, AFM, UBQLN2, TMED10, AK1, APOC1, H1-5, ALKBH7, OR4L1, NME2, CXCL12, A2M, COG4, ANG, GLOD5, TPM1, CNTNAP2, IGF2R, ALS2, CD14, GRIP2, DSTN, MAFF, ECM1, PPIB, GATD1, RRBP1, HSPA1L, THBS1, ZNF142, ZNF626, ODF2, SLPI, C4A, PGK1, CRYBG2, DOCK10, EIF5A2, TTC5, SNX3, CYBA, F10, H4C2, CMPK1, CFL1, AFDN, CAMSAP1, TPI1, YWHAZ, TCF4, GLIPR2, FLG, SHC3, PRDX5, FLNA, SECISBP2L, MARCHF7, MIP, METTL26, IGF1, FLT3, H2BC18, TRAP1, SOD2, AHNAK2, RABGEF1, MED8, GRTP1, SPAG7, KNG1, ZNF518A, PVALB, BCL9L, SERPINF2, PDLIM1, RAB5B, UBQLN4, F9, UNC45A, PITRM1, PCDH12, UBTF, ASNS, PPFIA4, NAV2, COMMD9, SAA2-SAA4, MMRN2, GNG5, GM2A, C1QC, SAFB2, GGH, DSG1, UQCC6, JPH1, MGP, MBP, CLMB, TCERG1, ENO1, SERPINB8, ARF1, LNPK, PTP4A1, RPLP0, FGF23, BCAP31, DSCAM, ATXN3, CTSH, MED13, H3-3B, TTR, LMAN2, CLIC1, ACTN4, FABP5, PRDX6, ADIPOQ, FGA, MDGA1, INTS11, CALM1, CRISP3, PARK7, SUSD2, ENPEP, UFSP2, SLC4A1, CCL16, SMYD1, PLEKHA2, PGD, HAL, CARHSP1, ZNF543, CSTB, CAT, YWHAH, TMSB4Y, TOR1B, STRBP, SPINT2, EIF3D, NUP214, BLVRB, AHI1, ARL6IP5, CA2, ASPH, PSMB4, SCGB3A1, PSME1, STEAP3, FAM168B, ITIH1, DPCD, SMC1A, CLU, MORC2, APOE, F2, CCKAR, ECE1, MAB21L2, BOD1L2, PGLYRP2, RPS9, VTN, ATP10A, TXN, KIZ, HACD3, CSTA, CYP4F11, PPFIA3, SPEG, PON1, APOB, ROCK2, CENPC, CDSN, DSC3, FTL, RPL30, IFITM2, SMNDC1, NOLC1, BEND7, CACNA1G, CYCS, WFS1, CAMP, PCSK9, RTL9, ZNF846, NPM1, HLCS, CAPN2, SERPINA12, PHGDH, HECTD1, ENSA, RPGRIP1L, CCT5, PSMA4, RHO, APOH, SLC35F6, ZNF18, HM13, FRAT1, SSR4, FADS2, GP9, APOM, INHBE, SUMO2, CNBP, MAT2A, ACADVL, IQGAP1, MED23, UBE2N, FREM1, TMEM80, TNK1, FBXO47, CARMIL1, DDX3X, PURG, RAB3GAP1, SDCCAG8, RPA4, PNPLA7, NID2, C6, ENTPD4, LPCAT2, SFTPB, RUFY2, MBOAT7, IRAK1BP1, UNC80, PTGDS, IGFBP4, PHLDB1, ATP5F1B, PTGES, RFK, GGT5, FEV, JUP, HRG, ACTG1, OAF, DMBT1, NDUFV1, UBA1, DNAH12, ZMYM4, SGPL1, PPARGC1A, AGA, RPL18, NXPE4, CCL5, NUDT21, ADORA3, CDH1, PDF, HSP90AB1, TFPT, PRAMEF22, PNP, SON, CNPY3, CAPZB, LCN15, CFB, HERC2, RMI2, SHH, CAV1, PEBP1, NDUFB7, ARHGDIB, HSPG2, AP2M1, FGB, NME3, YWHAE, RPL23, H3-5, CPXCR1, RPN2, TMEM151A, TRRAP, CACHD1, EIF2S3, DUSP3, PPP6R2, DSC1, SBSN, SPIN1, RPS8, GOLGA4, CCL14, DNAH8, GP6, LDHA, SEPTIN8, STATH, RETSAT, BET1L, HYI, CTSA, HNRNPM, HPX, APCS, AGT, WFDC12, SLC16A4, TBC1D1, FGG, HNRNPU, SLC25A3, GPX1, NDUFAF5, SDAD1, RPGRIP1, CNN2, NENF, HGFAC, KPRP, MCEMP1, SDHA, ZNF516, GPC4, SIAE, F8, SYNJ1, THNSL2, CST3, HSPA5, KNL1, SH3BGRL, SERPINA1, LHPP, SOX21, ZDHHC15, F13A1, COL24A1, EEF1A1, C1S, SIPA1L2, PLG, HSD17B10, MAPK10, MNDA, RECQL, XBP1, PTK2B, PCCA, FGD2, PGLS, NF1, LIPT2, LNPEP, LYZ, ASTN1, COQ9, MROH5, YWHAG, SELENOP, LRRK2, COLEC11, C2, VPS13C, IRS2, ANKRD31, GLUD1, FGFR4, OR52K2, HBD, WDR81, ARL6IP1, CALML4, ESR1, PDLIM7, YWHAB, HSPA9, ABHD14B, APOC4, IFI30, IHH, FGF5, PROKR2, DST, STOM, B2M, BUB1B, CNGB1, SYNE1, PRCD, DYNLL1, ARID1B, ABRACL, AZGP1, TAGLN2, SERPINB12, POLM, UBR3, GALNT2, ATP1B1, RPS2, CABYR, S100A4, ALB, PSPC1, PFN1, MRPS34, C6orf163, VIM, NUCLEOLIN, BBS10, COL1A1, DVL3, AMBP, JCHAIN, HNMT, STT3A, SCAMP3, OSTF1, LRIF1, RHOA, CAVIN2, C1QA, DHCR24, LGALSL, HBB, CRP, FKBP1A, HRH3, PRRC2A, SFN, LRP1, TIMELESS, EIF4E1B, TGFB1, FAM162A, ARPC3, C3, RAB7A, ANKS1B, RPS11, CLEC4F, LRRFIP1, CENPM, GAPDHS, PAOX, PLEC, CLUH, ACOT9, RAB1A, CABP7, ME1, CBFA2T3, MYL12A, FTH1, PSMD14, GSTP1, PEX2, FLG2, MAPKAPK2, MEX3C, PRG4, FIRRM, DNAH7, CAD, DOCK5, DDT, ANXA2, RPL7A, ENOX1, ACTN1, AHNAK, CALR, IL10, MYO1B, SEPHS1, MAP7D2, PDGFD, PRELID3B, LRG1, FN1, L1TD1, FMO3, HTRA1, OR2M7, SH3BGRL3, STAG1, IGLL1, NAV1, CERS2, RPS20, VPS33A, SLC16A3, APOD, PTPRZ1, C1R, RAB27B, RYR2, FANCF, PTK2, SERBP1, AMN1, STT3B, LGALS1, KATNB1, ARID4A, ARPC4, DOCK1, MTPN, LIMS2, GAPDH, MST1, LACRT, CD3E, SNRPD2, LCNL1, RBP4, RNASE1, SLC32A1, SURF4, MYF6, TGM3, COL5A3, ANAPC13, IGFALS, TNFSF18, PRKRIP1, ISOC2, HBA2, LCN1, PKHD1L1, FNDC5, NEXMIF, HMGB2, GAR1, CHST13, NUDCD2, GALE, UQCRQ, C12orf75, APOA4, PRAP1, CARD6, ATP12A, PHIP, ECPAS, LGALS7, RBM4, CCDC18, S100A9, APLP1, ELMO2, AKAP12, PLXNB3, ATP2B1, P4HB, RPL7, MYO3A, USP34, GAA, HPR, CNTRL, ATRN, RPL27, APOA2, CYP2B6, CDH17, EEF1B2, APOF, DEFB126, DNAJB8, ITGA2B, TMEM240, SLC31A2, NPC1, ATP1A1, UBLCP1, HP, SMPDL3A, S100A6, ABCC1, HNRNPH2, KATNAL2, HNRNPK, TLK2, CST6, VCP, ICA1, ACADSB, ATL3, CD70, ITPRID1, IGFBP3, PRSS2, UBE2L3, HERC6, PROC, NUSAP1, HIRIP3, TGM1, RHOV, RPL12, MRPL48, CA1, FCN3, MIF, HERC1, NEURL4, RGL1, SAR1A, PTPN1, HNRNPAB, RTN4, MET, PGAM2, TFRC, ANXA1, ORM1, SERPINC1, TXNDC8
Column: pone.0115862.s009.xls-Table_S2-2-Unnamed_1

Genes (1180): RPL5, PPARGC1A, SOD3, PC, DYNC1H1, GK, HSD11B2, RAB10, SDC4, ABCD3, APOE, RPL15, MYH9, CSNK1E, NLRP8, ANGPTL3, LAMA2, ADK, IARS2, CEP131, H3-3B, EFCAB5, TRAM1, EIF3A, RSU1, ELOVL5, SLC1A6, HADH, HSPA5, MOGS, ASPRV1, KPRP, SHB, H4C2, SPTLC1, NACA, ARHGAP45, SLC16A7, GDA, LTF, RAC1, ERP29, ANKRD44, ASH2L, TCP1, GPRC5A, PCSK9, KPLCE, TMEM205, PRSS38, ATP6AP2, PSME2, PDIA6, SF3A3, LDLR, VEGFB, RAB5C, MGAM, GPI, LRRC59, GPM6B, RNF213, SLC16A1, HSPG2, GNAI2, NPC1, CAPG, PDRG1, LYST, SPTY2D1, FKBP3, S100A8, RHO, PPL, TXNRD1, ACTN4, LACTB, THYN1, PPP1CA, RTN4, ITGAV, IFI16, SHROOM4, PRKACA, TRANK1, RPLP0, CCAR2, TMEM38A, STT3B, ACO2, MBL2, GJA9, UBE2V1, APOC2, TXN, HPX, MYL11, VTI1A, RPL3, UNC93B1, HSP90AB1, APOA1, ENDOD1, RPS5, COPB2, SURF4, PTGFRN, TAGLN2, LIMA1, CLCA2, CNGB1, SMNDC1, SRPRA, LYPD3, MT-ND2, PF4V1, SMARCC2, C5, MRAP, HNF1A, NDUFS2, RANBP6, CHMP2A, NAMPT, L1CAM, GBF1, TUBA1C, CHMP5, TUBB, TOP2B, TTF1, EI24, DSTN, LRRTM2, DHX9, FXR1, NOSIP, DSCAM, HNRNPD, CDH2, VGLL2, WNK4, HTN1, CAPN1, CALR, TRIM28, GGCX, ILF3, FAM194C, TPCN2, NALCN, DNM2, CCT5, CCDC18, CEMIP2, TIMELESS, IFT22, RARS2, MBOAT7, GAPDHS, CLEC3B, LNPEP, NR1D1, PLXNB2, CKAP4, PLP2, HMGCL, HNRNPA1, ATP5F1B, TMEM165, DDX39B, ZFHX4, AHNAK, ABCC2, CTSS, ZNF248, PDCL, GHITM, XRCC6, MDH2, ACTR3, DDX43, PATE1, PRDX6, TPM4, DNAJC16, SYTL5, CFAP57, HRNR, GOLGA6L4, UGP2, HSPB1, HSD17B10, LETM1, PDE1C, OBSCN, FAM114A1, HNRNPA2B1, GPC1, BCL11A, BCL9L, H3C13, ZNF197, HNRNPDL, SFSWAP, BRMS1L, MYL12A, EEF2, ANXA5, BNIP3L, LDHA, ALDH2, ATP1A1, QSOX2, PDLIM1, RPS23, CAT, TPT1, SF3B2, S100A11, GRHPR, AGBL3, ZNF141, NDUFS1, GSTP1, FOLR1, ATP5F1A, CST6, BLNK, LMF2, CERS2, SYNE2, HNRNPK, FABP5, OGDH, H2AC18, CHAF1A, ASPH, HTR1A, OFD1, SCAMP3, MYL6, IL22RA1, MYBBP1A, RAB3C, MGA, ZNF714, SRP68, MRPL12, FPR1, CLTC, SND1, PSMA8, AKR1B10, RBM8A, KHSRP, AGTRAP, MATR3, MRPL15, RTRAF, RAN, RPL6, NDC1, SEPTIN11, PSPH, HLCS, ADAM9, SLC1A5, PPIG, CTNNA1, XRCC5, TES, SPANXA2, LOXL4, AZGP1, LRCH4, THOC6, CUL2, WDR44, SAR1A, SLC44A1, MYBPC1, NANP, PKM, SAA2-SAA4, ANLN, LOXHD1, TUBA1B, AKNAD1, LCT, SPTBN1, KERA, FAM162A, ZMYND15, FASN, PTBP1, SEPTIN10, BOD1L1, REXO1, PFN1, CXXC1, ITIH3, TMC8, CAP1, MLEC, COL18A1, PDIA3, COLGALT1, ARPC2, ACSL3, MYO1C, CTNND1, EIF5B, GLRX, CLUL1, SRSF1, KIF5A, BTF3, CD151, PRPF8, AGPAT1, CEP15, SERPINB3, PRPF31, UGT1A7, MTMR3, CA1, CDK15, HUWE1, PDCD6, SFPQ, TTC3, PSD4, TUBB4B, PRXL2B, KLHL7, CLIP4, AGAP2, IWS1, TM9SF2, PSMD12, TRAP1, TIAM2, CUL4B, DSP, KIF21B, LRBA, STPG3, PKP1, CASP8, ACTN2, RCC1, MYOF, MDH1, TM4SF5, MYOC, DEFB126, H4C14, VPS33A, SNRPD3, NRARP, FABP3, PPIB, TMPO, IDH1, MPDU1, IGLL1, DERL1, DEPDC7, CCNK, C1QC, TPM1, ITGB4, GPX3, BEND7, FMN1, SNRPE, SHTN1, DNAH12, AK1, PTPRD, PHB1, ADGRB1, MT-ATP6, HELZ, TOMM20, TFRC, NOX1, SERPINA1, TEX15, SLC7A5, CTCF, CCT2, HNRNPCL1, MAPRE1, EIF5, PABPC1, ARID1B, ACTG1, MTPN, ME1, GUCY2F, FUS, PHB2, FLNA, VAT1, EIF5A, FBN1, TMED10, TWF2, BBS10, HSPA8, UGDH, AIFM1, VKORC1, CHD6, YWHAG, TMEM132D, ITGA3, ITGB1, IGFBP6, HNRNPM, STIP1, CCNB3, APOA2, PPP4R3A, ATP6V1G1, NME2, C1QB, PRAP1, ELMO3, LMNA, FABP4, ITPR3, PGK1, CCT3, ATRAID, TF, TARS1, GID8, SLC25A13, CP, GBE1, EIF2AK2, DMKN, TGM2, CDH1, PIP, KPNB1, NFIC, CHMP4B, SH3BGRL, UBA2, DNAJC13, DAD1, LARP6, LGALS7, SPAG5, ARHGDIA, MAMLD1, PRDX2, KHDRBS1, ATP9B, RPL27A, PDIA4, FGG, C4A, PRB4, BLVRB, RYK, TMEM245, G6PD, HLA-B, POLR2A, SNU13, REEP3, COL24A1, SFN, GRIK3, GLIPR2, MRPS28, NPHP3, CSTA, SLC35F6, LGALSL, HNRNPR, LSM8, MCM3AP, LNPK, ASAH1, CSRP1, PPP4R1, NPFFR2, SERPINB12, INTS14, SMR3B, MITF, IREB2, AKR1B1, VPS13C, RPL18, P4HB, ABCC1, GRB14, NSMAF, PNP, GLCE, APOD, KMT2C, CD70, NARS2, U2AF2, UFL1, LINGO4, YBX1, SLC24A1, L1TD1, RPAP3, CTTN, APOF, FHL1, RRP12, KRT4, ZG16, UQCC3, ATP2A2, CFB, CASZ1, ZNF671, PIEZO1, UBAP1, ZNF582, NUBP1, TAF6L, G3BP1, CPT1A, STATH, TTLL6, CA2, DHCR7, FAAP24, AK9, AGR2, PA2G4, CSMD2, SLC25A3, PDGFRB, HNRNPU, SEC61A1, C3, FABP9, CTNNBL1, INTS7, DDX5, THBS1, CAV1, RPL12, SUGP1, LRP1, CCT6A, TRAPPC11, UBA1, SULT1A4, PSMC6, MB, TNFRSF17, FREM1, TAF9, IARS1, SRSF11, RAB11FIP1, GYS2, VTN, ZMYM1, RAB11A, PRKDC, CAMP, STPG1, HBA2, CASP14, CCT4, SYNCRIP, ZCCHC8, PTBP2, KATNB1, RBFA, POR, NDUFV1, TRIM33, TMT1A, ITGA11, SLC43A3, PEBP1, ATP5PD, CFL1, LCN2, NDRG1, GPRC5C, UBQLN4, ACAN, SUB1, PARK7, DSC3, RSBN1, ANPEP, RPS15A, HBB, APOC3, JUP, EEF1A1, ACSL4, CAPNS1, TARDBP, BLMH, SPAG7, CRABP2, YWHAH, TM9SF4, IMPDH2, AKAP9, SPAG11B, EMC1, GLUD1, RSL1D1, SORL1, CHERP, DNAH8, PCBP1, RAD50, TECR, PSMB6, SLC10A3, RUVBL2, HDLBP, RPN1, MRFAP1L1, PSMB3, BID, MGP, ANG, CNBP, EEF1B2, IGFBP3, EIF4A1, ARHGDIB, MRRF, RPL26L1, MXD1, GAPDH, WFS1, BRWD1, APOA4, USP5, ADH5, DUS1L, DPPA5, KBTBD12, ATP1B1, KCNMB2, MAST2, NUDT21, CT45A5, RPL31, CLPTM1L, LYZ, ANXA2, MYH8, PRB1, CST3, ZNF354C, SLC67A1, RAC2, CDC42, ABCF1, FLNB, SLC1A3, RPL9, MTDH, DDX21, UGT2B4, MKI67, EGFR, ARG1, MANEA, ALDH3A1, CLCN2, ARF1, DPY19L1, PCDH17, SRP9, EPHA2, ALDOA, AFF2, HINT1, CAPN2, CDC25C, KCNIP2, NAGK, ACTN1, MLH3, POF1B, RER1, PFKP, DHDDS, TPI1, PLEC, SCAPER, UCN3, ITGA5, DCAF12, NPR1, HSPA1L, ZNF239, TSLIG3A, A2M, CD44, GNB2, GOLT1B, TALDO1, STEAP3, CCDC38, PPBP, LRP1B, GPKOW, EXOSC7, COPA, SMARCA2, PLCD3, PLA2G2D, VCP, PTRH2, TRIM3, RRP1B, PTGDS, ACSL5, RPS4X, ARF5, YIPF6, FABP1, PLS1, YWHAE, SYPL1, LRFN3, TMEM258, PSMD1, DNAH3, RAB6A, COPS2, KTN1, PSMD8, HNRNPC, MAGT1, DLST, DEK, MIF, EIF3H, OLFM4, PCNX2, MYOM2, FGA, GGCT, TMPPE, ZGRF1, IHH, IFT81, TLN1, TIMM22, DUS2, HACD3, NEB, HADHA, RPL4, COL21A1, ZFHX3, PTGR1, DDX3X, PSMA6, APCS, SCLY, ZNF282, ITIH1, S100A7, CRISP3, SBSN, LMNB1, YWHAZ, CAVIN2, UNC80, SSB, DOCK2, NRP1, MT-CO2, TTR, ADCY5, FADS1, HP, RPRD1A, RPL7A, EFTUD2, SESTD1, NOP2, PSMD4, ENO1, CDSN, RIPK2, VKORC1L1, ILKAP, SPO11, MUC7, LGALS3, CALML5, KIF13A, NUP210, DLD, ITM2B, TCEAL4, LARS1, KDM5C, ETFA, APIP, MMRN2, MYEF2, COASY, ACTBL2, SLC25A10, RSRC1, ABCC3, ANO10, MRC2, GAR1, HNRNPF, ALDH3A2, BCAP31, PSMA5, ARFGEF3, HOXA11, PTPRG, TM9SF1, RPL7, MASP2, SLC45A2, SEPSECS, STK39, CST9L, CCAR1, H2BC18, TKT, EPHX1, RPL11, OR52B4, TGM3, CCDC110, ZNF292, GDAP2, H2AX, PPIA, MSN, TECTA, ITPR2, HJURP, MAP3K9, ABLIM2, HM13, APOM, ATL3, DGKG, ITGA1, PGAM1, SQOR, EEF1G, HLA-C, ALPP, PRSS2, EIF3I, HK1, SERPINH1, ANK2, POU2F2, ADH7, SLC39A14, HSPA9, NEDD1, CNTN4, ADH1A, RPN2, DKC1, PSMB7, DRC7, TMEM33, CLPTM1, TIMP1, ERRFI1, ILF2, SCARB2, FARSB, PCCA, HKDC1, MGST2, PEA15, IGFBP5, RRBP1, DSG1, BMP1, ARPC4, PSMA2, ERMP1, LAMP1, INPP5A, CLIC1, MTA2, CTSD, TRIM10, MCM7, HAL, ANGPTL7, TUFM, DCD, CEP290, RGPD5, TXNDC5, OR2G2, FLG2, ASTN1, SACS, NUDC, CLU, RYR2, LRPPRC, PLS3, CALM1, FGFR2, ZNF622, RYR1, RFC1, SLC9A8, GART, CCL5, CTSZ, S100A6, MYH13, RARRES2, SIK3, CAND1, ATP5MF, RHBG, CCDC42, HBD, NAA35, MBD6, NPM1, DDX24, PSPC1, ZDHHC15, NNT, MAP4, CTDP1, SLC43A1, GLG1, GSTO1, ZNF268, HNRNPL, EXOC1, HSPD1, IQGAP1, APOL1, DSC1, CANX, IMMT, LUC7L2, COPE, ACSL1, SLC12A4, PRDX3, EBP, MCEMP1, RPS14, TTN, ALB, PRC1, PLCH1, PDCD6IP, COMMD9, CPD, ECHS1, ZNF232, GCN1, NR2C2, IGLL5, SH3BGRL3, UBC, AKNA, CALU, BCL2, CYP4F12, HSD11B1, S100A10, PSMB4, GSN, LDHB, FSCN1, H3C1, ANP32E, KYNU, GP1BA, RPL8, CFHR1, SCARB1, ECH1, APOC4, ATP13A1, SNRPA1, SENP5, RNASE4, DPT, LMAN2, KCNQ3, YIPF5, TMEM214, RAB7A, SDHA, APOB, AMBRA1, TP53I11, IGF2R, RBP4, SPTAN1, GSR, CRP, HNRNPAB, LCN1, RAB1A, ARL6IP5, LCLAT1, SLC25A5, ARF4, AGPAT5, ZNFX1, COTL1, MAFF, NF1, CD9, UQCRC1, CAB39, S100P, NMUR1, SLC35E1, CABP1, CCT7, RAB20, S100A9, UCHL1, TULP4, KIFC3, ATIC, CFD, NOMO2, SNAP25, PNPLA6, ILK, AMBP, MTCL2, TBR1, TPM2, SLC25A6, CADPS2, ALDH1A1, BOD1, RGS1, TFG, B2M, RAP1B, HNRNPA3, MET, TSHZ3, TGM1, ATP13A3, GANAB, CPNE1, PUF60, NELFA, CSE1L, HSP90B1, TMEM65, ALDH3B1, SLC22A9, FLG, LPCAT3, BIN2, SUN2, GSPT2, NPAT, MLNR, SLC3A2, APOC1, KRABD2, HACD2, DSG2, ALCAM, IPO9, SLC6A11, STOM, WDR81, HYDIN, MUC16, TM9SF3, RTL9, GSDMA, AASDHPPT, ATP2B4, TEX9, TCIRG1, PARVA, AARS1, ITPRIP, RPL13A, HIVEP1, STAG2, TGFBR3L, LAMB3, AKR1C1, SLC35F1, ADGB, FANCA, UBR4, EMD, CD58, GPR158, FZD9, MCM3, TOMM70, IRAK2, OSTC, VDAC1, RPS2, MGST1, TMCO1, FAT1, CYB5B, PRH2, HACE1, PCNX3, HSPA4, SAA1, RGMB, LGALS3BP, ATP6V0A1, ESYT1, SLC2A1, WDFY3, C8G, OLA1, RANBP2, FSIP2, KRT77, ABRAXAS1, SLC12A9, RECQL, HYOU1, PGD, MPC2, KANK2, KRT8, MVP, SYNE1, FAM186B, SLC27A2, ABCA6, EIF4A3, RPS3A, GOLIM4, PSMA7, KAT6A, CCT8, PPP1R12B, GOLM2, SNRPD2, SPP2, STT3A, NUCLEOLIN, SCAF4
Column: pone.0115862.s009.xls-Table_S2-3-Unnamed_1

Paper: PMC4344347 (part 1 of 2)
